Gene lists read by software from the paper's tables and supplementary files (Rummagene). Names were converted to human gene symbols, whatever the organism studied; row order is not kept.

Genes (18): ACVR1B, AKT1, AKT2, AKT3, ALK, AMER1, APC, AR, ARAF, ARID1A, ARID1B, ARID2, ASXL1, ATM, ATR, ATRX, AURKA, AURKB
Column: ccr-23-2808_supplementary_table_s1_suppts1.pdf-0-ABL1

Genes (18): AXIN1, AXIN2, B2M, BAP1, BCL2, BCL2L1, BCL6, BCOR, BCORL1, BCR, BIRC3, BLM, BRAF, BRCA1, BRCA2, BRIP1, BTK, CALR
Column: ccr-23-2808_supplementary_table_s1_suppts1.pdf-0-AURKC

Genes (18): CBL, CBLB, CBLC, CCND1, CCND3, CCNE1, CD274, CD79A, CD79B, CDC73, CDH1, CDK12, CDK4, CDK6, CDKN2A, CDKN2B, CDKN2C, CEBPA
Column: ccr-23-2808_supplementary_table_s1_suppts1.pdf-0-CARD11

Genes (18): CHEK2, CIC, CREBBP, CRLF2, CSF1R, CSF3R, CTCF, CTNNA1, CTNNB1, CUX1, CXCR4, CYLD, DAXX, DDR2, DICER1, DNM2, DNMT3A, DOT1L
Column: ccr-23-2808_supplementary_table_s1_suppts1.pdf-0-CHEK1

Genes (18): ABRAXAS1, EGFR, EGLN1, EP300, EPAS1, EPHA3, EPHA5, ERBB2, ERBB3, ERBB4, ERG, ESR1, ETV6, EXO1, EZH2, FANCA, FANCC, TENT5C
Column: ccr-23-2808_supplementary_table_s1_suppts1.pdf-0-EED

Genes (18): FANCE, FANCF, FANCG, FAS, FBXW7, FGF4, FGF6, FGFR1, FGFR2, FGFR3, FGFR4, FH, FLCN, FLT3, FLT4, FOXL2, FUBP1, GALNT12
Column: ccr-23-2808_supplementary_table_s1_suppts1.pdf-0-FANCD2

Genes (18): LRP1B, MAP2K1, MAP2K2, MAP2K4, MAP3K1, MAP3K14, MAPK1, MCL1, MDM2, MDM4, MED12, MEF2B, MEN1, MET, MITF, MLH1, MPL, MRE11
Column: ccr-23-2808_supplementary_table_s1_suppts1.pdf-0-KRAS

Genes (18): MSH6, MTOR, MUTYH, MYC, MYCL, MYCN, MYD88, NF1, NF2, NFE2L2, NFKBIA, NKX2-1, NOTCH1, NOTCH2, NOTCH3, NPM1, NRAS, NSD1
Column: ccr-23-2808_supplementary_table_s1_suppts1.pdf-0-MSH2

Genes (18): NTRK2, NTRK3, PAK3, PALB2, PAX5, PBRM1, PDGFRA, PDGFRB, PHF6, PIK3CA, PIK3R1, PIK3R2, PIM1, PLCG1, PMS1, PMS2, POLD1, POLE
Column: ccr-23-2808_supplementary_table_s1_suppts1.pdf-0-NTRK1

Genes (18): PPP2R1A, PRDM1, PRKAR1A, PRKDC, PRSS1, PTCH1, PTEN, PTPN11, RAC1, RAD21, RAD50, RAD51, RAF1, RB1, RET, RHEB, RHOA, RIT1
Column: ccr-23-2808_supplementary_table_s1_suppts1.pdf-0-PPM1D

Genes (18): ROS1, RUNX1, SDHB, SETBP1, SETD2, SF3B1, SMAD2, SMAD4, SMARCA4, SMARCB1, SMC1A, SMC3, SMO, SOCS1, SOX2, SOX9, SPOP, SRC
Column: ccr-23-2808_supplementary_table_s1_suppts1.pdf-0-RNF43

Genes (18): STAG2, STAT3, STK11, SUFU, SUZ12, TAL1, TCF3, TERT, TET2, TGFBR2, TNFAIP3, TNFRSF14, TP53, TRAF3, TSC1, TSC2, TSHR, U2AF1
Column: ccr-23-2808_supplementary_table_s1_suppts1.pdf-0-SRSF2

Paper: PMC11247315
